Paper: PMC12109336
Source: Rummagene, which extracts columns of genes from supplementary tables. Genes are given as human symbols even where the study used another organism, and not in the table's order.

Column: behavsci-15-00637.nxml-Table_2-Unnamed_0
Genes (7): AR, ASAH1, DLAT, LIAS, PC, RGN, TRB

Column: behavsci-15-00637.nxml-Table_5-Antecedent_Variables
Genes (6): AR, ASAH1, DLAT, LIAS, PC, RGN
